Source: Rummagene, which extracts columns of genes from supplementary tables. Genes are given as human symbols even where the study used another organism, and not in the table's order.

Genes (16): IDH1, ATRX, JAK2, ETV6, CBL, CEBPA, KIT, FLT3, DNMT3A, CSF3R, CBLC, EZH2, HRAS, CBLB, IDH2, ASXL1
Column: main.nxml--Gene
Caption: KRASMPLNPM1NRASPDGFRAPHF6PTENRUNX1SETBP1SF3B1SRSF2TET2TP53U2AF1WT1ZRSR2

Genes (16): MPL, SETBP1, NRAS, RUNX1, PDGFRA, TP53, TET2, KRAS, SF3B1, WT1, U2AF1, SRSF2, NPM1, PHF6, ZRSR2, PTEN
Column: main.nxml--Gene_1
Caption: KRASMPLNPM1NRASPDGFRAPHF6PTENRUNX1SETBP1SF3B1SRSF2TET2TP53U2AF1WT1ZRSR2

Genes (13): SRSF2, TP53, U2AF1, EZH2, NOTCH1, RUNX1, SF3B1, PTEN, TET2, ASXL1, JAK2, CBL, NRAS
Column: mmc3.xlsx-Table_S2a-Unnamed_1; mmc3.xlsx-Table_S2b-Unnamed_1
Caption: Target-specific primers for cDNA and gDNA were added to the RT and PCR-amplification steps (**Table S2**)  Table S2. Primers Used for the Amplification of mRNA and gDNA Amplicons during RT, PCR, and Barcoding PCR Steps and Barcoded OligodT-ISPCR Primers for 3'-TARGET-Seq

Paper: PMC6436961
